Paper: PMC10121712 (part 10 of 38)
Source: Rummagene, which extracts columns of genes from supplementary tables. Genes are given as human symbols even where the study used another organism, and not in the table's order.

Column: 41467_2023_37437_MOESM11_ESM.xlsx-Microglia_1_7-Unnamed_0
Caption: compared to all other cell states in the same cell type (Supplementary Datasets 7, **8**)  Supplementary Dataset 8
Genes (2183): AAGAB AARS1 AATF ABCA1 ABCA5 ABCA7 ABCB10 ABCB4 ABCC3 ABCG1 ABHD17C ABHD3 ABHD5 ACACA ACAD9 ACAT2 ACER2 ACLY ACOT7 ACP3 ACP6 ACSL1 ACSL4 ACTL6A ACTN4 ACYP1 ADAM10 ADAM15 ADAM17 ADAM32 ADAP2 ADCY3 ADCY6 ADCY9 ADD3 ADGRE2 ADGRG5 ADK ADNP AEBP2 AEN AFF1 AFG2A AGAP1 AGFG1 AGFG2 AGPAT3 AHCYL2 AHI1 AHNAK AK2 AKAP13 AKIRIN2 ALAD ALDH2 ALDH7A1 ALG13 ALG5 ALG8 ALKBH6 ALMS1 ALOX15B ALYREF AMOTL1 ANAPC7 ANKFY1 ANKLE2 ANKRD26 ANKRD36 ANKRD36B ANKRD36C ANKRD54 ANKRD6 ANKRD9 ANKUB1 ANLN ANO10 ANO6 ANP32A ANP32B ANP32E AOX1 AP1B1 AP1M1 AP2A1 AP3M2 APBB1IP APH1B APOE APOLD1 APP APPL2 ARAP1 ARFGEF1 ARGLU1 ARHGAP11A ARHGAP15 ARHGAP20 ARHGAP22 ARHGAP24 ARHGAP33 ARHGAP6 ARHGDIA ARHGEF11 ARHGEF19 ARHGEF9 ARID1A ARID5B ARL13B ARL6IP6 ARMH1 ARPP19 ARRB2 ARRDC5 ARSB ARV1 ASAH1 ASCC3 ASF1B ASH2L ASPH ASPM ASPN ASRGL1 ASXL1 ATAD2 ATAD3A ATAD5 ATG10 ATG7 ATL2 ATL3 ATN1 ATP10D ATP11C ATP23 ATP2A2 ATP2A3 ATP5F1C ATP6V0A1 ATP6V1B2 ATP6V1C1 ATP8B3 ATR ATXN1 ATXN3 AUH AUNIP AURKA AURKB AXL AZI2 B3GLCT BACE1 BACE2 BANF1 BARD1 BAZ1B BAZ2B BBS7 BCAP29 BCL2L12 BCL6 BCL7B BDH1 BDP1 BHLHE41 BICRAL BIRC5 BLM BLNK BMAL2 BMF BMP2K BMP7 BMPR1A BNC2 BNIP3L BORA BRCA1 BRCA2 BRD10 BRD7 BRF1 BRI3 BRI3BP BRICD5 BRIP1 BRME1 BTBD7 BTG3 BUB1 BUB1B BUB3 BUD13 C12orf75 C18orf54 C19orf47 C1QC C1orf159 C1orf21 C1orf35 C21orf58 C2CD3 C2orf69 C2orf92 C3orf70 C4orf46 C5 C5AR1 C5orf34 C6orf89 CA8 CABIN1 CABLES2 CACNA2D3 CACNB3 CACUL1 CAD CADM1 CALCOCO1 CAMK1 CAMK1D CAMKK2 CAND1 CAND2 CANT1 CARHSP1 CASK CASP2 CASP8AP2 CAV3 CBFB CBLB CBR3 CBR4 CBX3 CBX5 CCDC117 CCDC134 CCDC137 CCDC138 CCDC14 CCDC146 CCDC15 CCDC150 CCDC167 CCDC171 CCDC18 CCDC34 CCDC43 CCDC7 CCDC73 CCDC77 CCDC82 CCDC88A CCDC91 CCHCR1 CCL2 CCNA2 CCNB1 CCNB1IP1 CCNB2 CCND3 CCNE1 CCNE2 CCNF CCNQ CCP110 CD14 CD163 CD163L1 CD37 CD44 CD55 CD68 CD74 CD81 CD83 CD84 CD86 CD9 CDAN1 CDC25A CDC25C CDC27 CDC45 CDC5L CDC6 CDC7 CDCA2 CDCA3 CDCA4 CDCA5 CDCA8 CDH23 CDIN1 CDIP1 CDK1 CDK14 CDK2 CDK2AP2 CDK5RAP2 CDK6 CDKAL1 CDKN2A CDKN2C CDKN2D CDKN3 CDV3 CEACAM1 CEBPD CELF2 CENATAC CENPA CENPB CENPC CENPE CENPF CENPH CENPI CENPK CENPL CENPM CENPN CENPO CENPP CENPQ CENPU CENPX CEP112 CEP128 CEP131 CEP152 CEP162 CEP192 CEP20 CEP250 CEP295 CEP41 CEP43 CEP44 CEP55 CEP57 CEP57L1 CEP70 CEP72 CEP76 CEP78 CEP83 CEP85 CEP89 CEP97 CERS6 CERT1 CFAP20DC CFAP44 CFDP1 CFLAR CGAS CHAF1A CHAF1B CHAMP1 CHCHD3 CHCT1 CHD1L CHD2 CHD8 CHD9 CHEK1 CHEK2 CHRAC1 CHST11 CHST15 CHTF18 CHTOP CHUK CIP2A CIT CKAP2 CKAP2L CKAP5 CKS1B CKS2 CLBA1 CLINT1 CLIP4 CLK2 CLOCK CLPTM1 CLSPN CLSTN1 CLTC CLYBL CMC2 CMPK1 CMSS1 CMTM4 CMTR1 CNOT1 CNOT10 CNOT9 CNTLN CNTRL CNTROB COA1 COG4 COLGALT1 COMMD4 COMT COPG2 COQ2 COQ3 CPAP CPEB3 CPLANE1 CPM CPQ CPSF3 CPVL CR1L CRAT CREBL2 CREBRF CREBZF CREM CRIM1 CSE1L CSF1R CSF2RA CSGALNACT1 CSMD3 CSNK1A1 CTCF CTDSPL CTDSPL2 CTNNAL1 CTNNB1 CTPS1 CTPS2 CTSB CTSL CTSS CWF19L1 CXCL12 CXCL16 CXCR4 CXXC1 CYB5B CYP27A1 CYRIA CYRIB CYTH1 DARS2 DAZAP1 DBF4 DBF4B DCAF1 DCAF12 DCAF16 DCAF5 DCAKD DCBLD1 DCK DCLRE1C DCPS DDB2 DDIAS DDOST DDX11 DDX23 DDX25 DDX39A DDX42 DDX46 DDX5 DDX54 DDX55 DEK DENND1A DENND4C DENND6A DEPDC1B DERA DERL2 DERL3 DESI2 DGCR8 DGKH DHDDS DHFR DHODH DHRS13 DHRS4L2 DHX15 DHX35 DHX57 DHX9 DIAPH1 DIAPH2 DIAPH3 DIDO1 DIO2 DIP2C DIPK2A DLEU7 DLG1 DLG5 DMAC2 DMAC2L DMC1 DNA2 DNAAF9 DNAJC1 DNAJC9 DNM3 DNMT1 DNMT3B DOCK10 DOCK3 DOCK4 DOCK8 DONSON DOT1L DPEP2 DPH6 DPY19L1 DPY19L4 DPYD DRAM2 DRC4 DRC8 DSCAM DSCC1 DSN1 DST DTL DTNA DTWD1 DTYMK DUSP1 DUSP16 DUT DYNLL1 DYNLT5 DZIP1L E2F1 E2F3 EAF2 ECI1 ECM2 ECT2 EED EEF1D EEFSEC EEIG2 EFCAB11 EFCAB5 EFL1 EHBP1 EIF2AK1 EIF2AK2 EIF2AK3 EIF2B2 EIF3A EIF4G1 EIF5B EIPR1 ELAVL3 ELF1 ELF2 ELL2 ELOVL5 ELOVL6 EMB EMC3 EML5 EML6 EMSY ENKD1 ENO1 ENOPH1 ENOSF1 ENTPD5 EOGT EP300 EP400 EPS15 ERC2 ERCC3 ERCC6L ERGIC1 ERGIC2 ERI2 ERLIN1 ERP29 ESCO2 ESPL1 ETAA1 ETV1 EVI5 EXO1 EXO5 EXOC6 EXOG EXOSC2 EXOSC7 EXOSC8 EXOSC9 EXPH5 EZH2 EZR F8 FADS1 FADS2 FAF1 FAHD2A FAM110A FAM110B FAM111A FAM111B FAM117B FAM120C FAM133B FAM161A FAM168A FAM177B FAM184A FAM222A FAM24B FAM76B FANCA FANCB FANCC FANCD2 FANCD2OS FANCG FANCI FANCL FANCM FARP1 FARS2 FARSB FAS FBF1 FBN1 FBXO22 FBXO4 FBXO5 FCER1G FCGR2A FCGRT FCHO2 FDPS FEZ2 FGD4 FGFR3 FGR FHIT FIGNL1 FILIP1L FIRRM FLVCR1 FMNL1 FMNL2 FMNL3 FN3KRP FNDC3B FNIP2 FOS FOXM1 FOXN3 FOXO3 FOXP2 FOXRED1 FOXRED2 FPR3 FRMD4A FRMD5 FRS2 FRYL FSD1L FTH1 FTL FTO FUS FUT8 FZD5 FZR1 G2E3 GAB1 GALNT12 GAMT GART GAS2L3 GAS7 GASK1A GBF1 GDF11 GDI2 GEMIN2 GEN1 GGA1 GGH GGNBP2 GINS1 GINS3 GINS4 GK GKAP1 GLDN GLE1 GLMN GLO1 GLRX GLS GMCL1 GMEB1 GMEB2 GMNN GMPS GNA13 GNAI1 GNAQ GNAS GNB1L GNB4 GNG7 GNS GOLGA8N GORAB GORASP2 GPAA1 GPATCH2L GPATCH8 GPD1L GPHN GPN1 GPNMB GPR137B GPR137C GPR155 GPRIN3 GPSM2 GRAMD4 GRK6 GSAP GSN GSS GSTCD GTF2H1 GTF3C1 GTF3C5 GTSE1 GUCY1B1 GUSB GXYLT1 H1-3 H1-4 H2AC6 H2AX H2AZ1 H2AZ2 H2BC5 H2BC9 H4C3 HAAO HACD2 HACD3 HACE1 HADH HAMP HAT1 HAUS1 HAUS2 HAUS5 HAUS6 HAUS8 HAVCR2 HBP1 HCFC1R1 HCLS1 HDAC1 HDAC2 HDAC6 HDGFL2 HDLBP HEG1 HELLS HELZ HENMT1 HERC2 HERC5 HERPUD1 HGF HIF1A HINT2 HIP1 HIRIP3 HIVEP3 HLA-A HLA-DMB HLA-DPB1 HLA-DQB1 HLA-DRA HLA-DRB1 HLA-DRB5 HLA-E HLCS HLTF HMGA1 HMGB2 HMGN2 HMGN4 HMGXB4 HMMR HNRNPA1L2 HNRNPAB HNRNPD HNRNPF HNRNPH1 HNRNPL HNRNPLL HNRNPR HNRNPU HNRNPUL1 HP1BP3 HPF1 HPGDS HPRT1 HRAS HS3ST4 HSD17B11 HSD17B4 HSP90AA1 HSPD1 HTRA1 HTT ICMT IDH1 IDH2 IER5 IFI27L1 IFT122 IFT25 IFT52 IFT56 IGSF21 IKZF1 IL10RA IL17RC IL1RAP ILF3 IMMP1L IMMP2L IMMT INCENP ING2 INO80E INPP4B INPP5D INSR INTS10 INTS2 INTS7 IPCEF1 IPO5 IPO7 IPO9 IQCB1 IQGAP2 IQGAP3 IQSEC1 IRS2 ISOC1 ITFG1 ITGA4 ITGAX ITGB3BP ITM2B ITPR3 ITSN1 ITSN2 JADE1 JAG2 JAM2 JARID2 JAZF1 JMJD1C JPH3 JPT1 JPT2 KANK2 KAT14 KATNAL1 KATNB1 KATNBL1 KBTBD12 KCNAB2 KCNC4 KCNE1 KCNJ5 KCNK13 KCNMA1 KCNN4 KCTD11 KCTD16 KCTD9 KDM4B KDM5B KDM7A KHDC1 KHDC4 KHDRBS1 KIAA0586 KIAA0753 KIAA1328 KIAA1958 KIF11 KIF14 KIF15 KIF18A KIF18B KIF20B KIF22 KIF23 KIF24 KIF2A KIF2C KIF4A KIF5B KIFC1 KIRREL3 KITLG KLF12 KLF7 KLHDC4 KLHL22 KLHL24 KLHL42 KLHL6 KMT2E KMT5A KMT5B KNL1 KNSTRN KNTC1 KPNA2 KPNB1 KYAT1 KYNU L2HGDH L3MBTL2 LARGE1 LARP1B LARP4B LCLAT1 LCMT1 LCMT2 LCORL LDLR LETM1 LETMD1 LGR4 LIG1 LILRB3 LIMA1 LIMD1 LIMK2 LIN52 LIN54 LIN9 LIPA LITAF LMBR1L LMBRD1 LMF2 LMNB1 LMNB2 LMO7 LMTK2 LNPEP LNPK LPCAT3 LRMDA LRP1 LRP11 LRP8 LRR1 LRRC1 LRRC14 LRRC20 LRRC37A3 LRRC41 LRRC45 LRRC63 LRRCC1 LRRIQ3 LRRK2 LSM4 LTA4H LUC7L2 LYN LYPD6 LYPLAL1 MACF1 MACROD1 MACROH2A1 MACROH2A2 MAD2L1 MAF MAFB MAFG MAGI1 MAGI3 MAML2 MAML3 MAN1A1 MANBA MAP1LC3B MAP2 MAP2K1 MAP3K20 MAP3K21 MAP3K6 MAP4K1 MAP4K3 MAPK7 MAPK9 MAPKAPK5 MAPRE1 MARCHF8 MAST2 MAST4 MASTL MAX MAZ MB21D2 MBD2 MBD3 MBNL2 MBOAT1 MBOAT2 MBP MCC MCFD2 MCM10 MCM2 MCM3 MCM4 MCM5 MCM6 MCM7 MCM8 MCMBP MCPH1 MCU MCUB MDC1 MDN1 ME3 MED1 MED13L MED4 MEF2D MEI1 MELK MERTK METTL15 METTL2A METTL4 MFHAS1 MFSD1 MFSD6 MFSD8 MGAT1 MGAT5 MGME1 MGMT MICAL3 MICB MID1 MIS18A MIS18BP1 MITF MKLN1 MKS1 MLEC MLH1 MLH3 MLST8 MMP24OS MMRN1 MMS22L MND1 MNS1 MOB1B MOB3B MOCOS MOV10 MPDU1 MPHOSPH9 MRC2 MRE11 MRPS27 MRTFB MS4A14 MS4A4E MSH2 MSH3 MSH6 MSI2 MSL3 MSR1 MSRA MSTO1 MT-ATP6 MT-CO1 MT-CO2 MT-CO3 MT-ND4 MTA1 MTA2 MTBP MTCL2 MTFR2 MTHFD1 MTHFD2 MTHFR MTMR10 MTOR MTRFR MTSS1 MUTYH MVK MXD3 MXD4 MYBL1 MYBL2 MYBPH MYEF2 MYO19 MYO1D MYO1E MYO9B MYOM1 MZT2A MZT2B N4BP2L2 NAA25 NAB1 NABP1 NACA NALF1 NAMPT NAP1L1 NAP1L4 NASP NAV1 NAV2 NAV3 NBEA NCAPD2 NCAPD3 NCAPG NCAPG2 NCAPH NCEH1 NCKAP5 NCKIPSD NCOA3 NCOA6 NCS1 NDC1 NDC80 NDE1 NDOR1 NDUFAF6 NDUFB1 NECTIN1 NEDD1 NEDD4 NEDD4L NEK4 NELFB NEMP1 NEMP2 NENF NET1 NETO2 NEURL1B NEXMIF NFAT5 NFATC2 NFATC2IP NFIC NFYB NHSL1 NHSL3 NIBAN1 NIPA2 NIPBL NLGN4Y NLK NME3 NME4 NMT1 NNT NOCT NOD1 NOL11 NOM1 NONO NOP56 NOTCH2 NPAS3 NPAT NPHP4 NPIPA8 NPIPB11 NPL NR2C1 NR2C2AP NR3C2 NRM NRP1 NRP2 NSD1 NSD2 NSD3 NSF NSFL1C NSL1 NSMAF NSMCE2 NT5C3A NT5DC2 NT5M NTAQ1 NUCB2 NUCKS1 NUDT19 NUDT21 NUF2 NUMA1 NUMB NUP107 NUP133 NUP153 NUP155 NUP160 NUP188 NUP205 NUP210 NUP214 NUP37 NUP43 NUP50 NUP54 NUP58 NUP62CL NUP85 NUP88 NUP93 NUP98 NUPR1 NUSAP1 NVL NXN NXT1 OBI1 ODF2 OGFRL1 OGG1 OGN OIP5 OLA1 OLR1 OMD OPN3 ORC1 ORC3 ORC6 OSBPL5 OSBPL6 OSCP1 OSTM1 OTUD3 OTUD7A OXCT1 OXTR P2RX7 P2RY12 PA2G4 PABIR2 PABIR3 PABPC1L PADI2 PAFAH1B1 PAFAH1B3 PAG1 PAICS PAK1 PAK4 PAK5 PANK1 PAQR4 PARD3B PARN PARP1 PARP14 PARP2 PARP4 PARPBP PARVG PASK PAXBP1 PAXIP1 PAXX PBX3 PBX4 PCBD2 PCBP2 PCBP3 PCGF5 PCGF6 PCID2 PCMTD1 PCNA PCNT PCSK5 PCTP PDE3B PDE4B PDE4DIP PDE7A PDGFB PDIA5 PDIK1L PDK4 PDS5A PDS5B PDSS1 PDZD8 PELI1 PER1 PER2 PEX16 PGAM1 PGAP1 PGCKA1 PGP PHACTR2 PHACTR4 PHF19 PHF2 PHF7 PHIP PHLPP1 PHTF1 PHTF2 PHYKPL PI4KA PIAS2 PICK1 PIDD1 PIEZO1 PIF1 PIGB PIGU PIGZ PIK3CA PIK3CB PIK3CD PIK3IP1 PIK3R5 PILRA PILRB PIM1 PIP4K2A PIP5K1A PKD1 PKD2 PKIA PKMYT1 PKN3 PKP4 PLA2G7 PLAAT3 PLAC8 PLAGL1 PLAUR PLCG1 PLCL2 PLCXD1 PLD2 PLEKHA2 PLEKHH3 PLK1 PLK4 PLPP1 PLXDC2 PLXNA2 PMM1 PNKP PNPLA7 PNRC2 POC1A POFUT1 POGLUT3 POGZ POLA1 POLA2 POLD1 POLD3 POLDIP2 POLDIP3 POLE POLE2 POLH POLQ POLR2A POLR2D POLR2H POP5 POT1 POU2F1 PPARG PPIA PPIG PPIH PPIL3 PPM1D PPM1G PPME1 PPP1CC PPP1R12B PPP1R8 PPP2R1B PPP2R3B PPP4R1 PPP5C PPRC1 PRC1 PRELID2 PRELID3A PRIM1 PRIM2 PRIMPOL PRKAG2 PRKAR2B PRKCA PRKCH PRKDC PRKN PRMT7 PROCA1 PROSER3 PRPS2 PRPSAP1 PRR11 PRR12 PRRG4 PRTFDC1 PSAP PSIP1 PSMA4 PSMB5 PSMB9 PSMC3 PSMC3IP PSMD1 PSMD14 PSPC1 PSRC1 PTBP1 PTBP2 PTGFRN PTK7 PTMA PTMS PTPA PTPDC1 PTPN14 PTPN7 PTPN9 PTPRC PTPRE PTPRG PXMP4 PYGL QRICH1 QTRT1 R3HDM1 RAB1A RAB20 RAB31 RAB39A RAB8A RABEP2 RABL6 RAC2 RAC3 RACGAP1 RAD18 RAD21 RAD23A RAD51AP1 RAD51B RAD51C RAD54B RAD54L RAD9A RALGAPA1 RALGPS1 RALY RANBP1 RANBP17 RANBP9 RANGAP1 RAPGEF1 RASA1 RASAL2 RASGEF1C RASGRP3 RASSF1 RASSF7 RB1 RBBP4 RBBP7 RBBP8 RBFOX2 RBL1 RBM14-RBM4 RBM15 RBM17 RBM4 RBM47 RBMX RBSN RCC1 RCCD1 RDX REC8 RECQL RECQL4 REEP1 REEP3 REL RENBP REPS1 REPS2 RESF1 REV1 REXO1 REXO5 RFC1 RFC2 RFC3 RFC4 RFC5 RFWD3 RFX2 RFXAP RGS1 RHBDF2 RHEB RHEBL1 RHOA RHOH RHOQ RHOT1 RHOT2 RIC1 RIC8B RIF1 RIN2 RIN3 RMDN3 RMI1 RMI2 RMND5A RNASE2 RNASEH2B RNF114 RNF121 RNF13 RNF138 RNF144B RNF149 RNF150 RNF157 RNF168 RNF217 RNF4 RNF8 RNFT2 RNGTT RNPEP ROCK2 RP2 RPA1 RPA2 RPGRIP1L RPP30 RPP38 RPRD1B RPS6KA2 RPS6KA5 RRM1 RRP1B RSRC1 RSRP1 RTF1 RTKN2 RTN3 RTTN RUMY1 RUMY2 RUMY4 RUNX1 RYR1 S100PBP SAAL1 SAC3D1 SAE1 SAMD4A SAMTOR SANBR SARAF SART3 SASS6 SAT1 SAT2 SBF2 SBNO1 SCAI SCAMP1 SCAPER SCARB2 SCD5 SCFD2 SCG5 SCIN SCLT1 SCMH1 SCML2 SCN2A SCN8A SCRIB SDC2 SDCBP SDK1 SEC11A SEC14L1 SEC22A SELENOI SELENOP SELL SENP1 SEPTIN10 SERINC1 SERPINE1 SESN1 SETD1A SETD5 SF3A2 SF3B3 SFI1 SFMBT1 SFT2D2 SFXN1 SGK1 SGO1 SGO2 SGPL1 SH3BGR SH3BGRL SH3PXD2A SHCBP1 SHISAL2A SHLD2 SHOC1 SIGLEC1 SIMC1 SIN3A SIPA1L1 SIPA1L2 SIVA1 SKA2 SKA3 SKAP2 SKP2 SLA SLBP SLC11A1 SLC12A8 SLC16A1 SLC18B1 SLC1A3 SLC1A4 SLC20A1 SLC22A23 SLC25A12 SLC25A13 SLC25A17 SLC25A26 SLC25A28 SLC25A40 SLC25A53 SLC26A2 SLC2A13 SLC2A4RG SLC2A9 SLC35B2 SLC37A2 SLC37A4 SLC38A12 SLC38A6 SLC3A2 SLC43A2 SLC71A2 SLC7A1 SLC7A6 SLC7A8 SLC8A1 SLC9A5 SLC9D1 SLCO2B1 SLF1 SLF2 SLFN11 SLFN13 SLFNL1 SLX4 SLX4IP SMAD6 SMAGP SMAP2 SMARCA2 SMARCA4 SMARCAD1 SMARCC2 SMC1A SMC1B SMC2 SMC3 SMC4 SMC5 SMC6 SMCHD1 SMG6 SMIM13 SMPD4 SMTN SMYD3 SMYD4 SNAP23 SNED1 SNRNP25 SNRNP40 SNRPA SNRPB SNRPD1 SNRPD3 SNTB2 SNUPN SNX27 SNX29 SNX7 SNX9 SOAT1 SORL1 SP1 SP3 SPAG1 SPATA33 SPATA6 SPATS2 SPATS2L SPC24 SPC25 SPDL1 SPDYA SPECC1 SPECC1L SPEN SPICE1 SPIDR SPIN4 SPINDOC SPIRE1 SPNS3 SPP1 SPPL2A SPPL2B SPRED2 SQSTM1 SRD5A3 SREBF2 SREK1 SRGN SRPK1 SRR SRRM5 SRRT SRSF10 SRSF3 SRSF4 SSC5D ST14 ST3GAL1 ST3GAL4 ST6GALNAC3 ST7 ST8SIA4 STAG1 STAG3 STARD13 STAT6 STIL STIM1 STK10 STK24 STK26 STK32B STK4 STK40 STMN1 STPG1 STRIP2 STRN STX19 STX7 SUCLA2 SUCLG2 SUCO SUGP2 SUMF1 SUMF2 SUMO2 SUN2 SUPT16H SUPT3H SUSD3 SUV39H2 SUZ12 SVIL SVOP SWAP70 SWT1 SYCE2 SYCP2 SYK SYNCRIP SYNE2 SYT17 SYTL3 TACC3 TADA2A TAF12 TAF15 TAF1B TAF5 TAF5L TAF6L TANC1 TANC2 TANK TAOK2 TBC1D1 TBC1D10B TBC1D16 TBC1D31 TBCD TCERG1L TCF19 TCOF1 TCP11L2 TCTN2 TDP1 TECR TELO2 TENT2 TENT4A TFDP1 TFEC TFR2 TGFBR1 TGIF1 TGS1 THEMIS2 THOC1 THOC3 THOP1 THRAP3 THUMPD2 TIAM1 TICRR TIMELESS TIMM13 TIMM23 TIMM23B TK1 TLCD3B TLN2 TLR1 TLR2 TLR5 TM6SF1 TM7SF3 TMBIM1 TMC6 TMC8 TMCO4 TMED8 TMEM106C TMEM107 TMEM108 TMEM11 TMEM116 TMEM120A TMEM131L TMEM143 TMEM161B TMEM163 TMEM201 TMEM237 TMEM245 TMEM41B TMEM44 TMEM71 TMEM97 TMPO TMTC3 TNFAIP2 TNFAIP3 TNFAIP8 TNFRSF10D TNFRSF14 TNFRSF1B TNFSF13B TNKS2 TNPO2 TNPO3 TNRC6B TNRC6C TOE1 TOM1 TOMM22 TONSL TOP3A TOP6BL TOPBP1 TOR2A TP53 TPD52 TPGS2 TPM4 TPP1 TPR TPRG1 TPX2 TRA2B TRAF2 TRAIP TRAPPC10 TRAPPC9 TREM2 TRERF1 TRHDE TRIM13 TRIM24 TRIM37 TRIP13 TRMT1L TRMU TRNAU1AP TRPC3 TRPM2 TSEN54 TSPAN14 TSPAN5 TTC13 TTC14 TTC28 TTC3 TTC39C TTF2 TTI1 TTK TTL TTLL12 TTLL5 TUBA1B TUBA1C TUBB TUBB4B TUBG1 TUBGCP3 TUBGCP4 TUBGCP5 TUT7 TXLNA TXLNG TXNIP TYK2 TYMP TYMS TYROBP UBA2 UBALD2 UBAP2 UBE2B UBE2D2 UBE2H UBE2I UBE2S UBE2T UBIAD1 UBL3 UBN1 UBR7 UBTF UBXN11 UBXN2A UBXN2B UBXN8 UCK1 UCK2 UFD1 UGCG UGGT2 UHRF1 UHRF2 ULK4 UMPS UNG UPF2 UPF3A UQCC1 UQCC2 USP1 USP12 USP13 USP3 USP31 USP37 USP49 USP9X UTP18 UTRN VAPB VAV2 VBP1 VDAC3 VKORC1L1 VPS13A VPS13C VPS28 VPS45 VPS4A VPS8 VRK1 VSIG10 VSTM4 WASHC4 WBP1L WDFY2 WDHD1 WDR12 WDR26 WDR5 WDR62 WDR7 WDR76 WDR90 WEE1 WIPI1 WLS WNT2B WNT5A WRN WWOX XPO1 XPO4 XRCC2 XRCC3 XRCC4 XRCC5 XRN1 XYLB YAF2 YPEL1 YPEL2 YPEL5 YTHDF3 YWHAQ YY1 ZBTB16 ZBTB20 ZBTB38 ZBTB4 ZC3H3 ZC3H4 ZC3H7A ZC3HC1 ZC4H2 ZCCHC8 ZDHHC12 ZDHHC13 ZDHHC14 ZDHHC17 ZDHHC20 ZDHHC6 ZEB2 ZFAND5 ZFAND6 ZFC3H1 ZFP30 ZFP36 ZFYVE21 ZGRF1 ZHX2 ZKSCAN4 ZMYM1 ZMYM2 ZMYM4 ZMYND11 ZMYND19 ZNF107 ZNF214 ZNF215 ZNF236 ZNF257 ZNF280B ZNF317 ZNF318 ZNF354C ZNF367 ZNF414 ZNF43 ZNF430 ZNF439 ZNF441 ZNF442 ZNF45 ZNF492 ZNF519 ZNF530 ZNF532 ZNF569 ZNF584 ZNF592 ZNF624 ZNF66 ZNF680 ZNF682 ZNF684 ZNF704 ZNF714 ZNF718 ZNF721 ZNF724 ZNF726 ZNF730 ZNF736 ZNF789 ZNF823 ZNF829 ZNF83 ZNF845 ZNF846 ZNF85 ZNF850 ZNF90 ZNF93 ZNRF3 ZRANB2 ZRANB3 ZSWIM9 ZWILCH ZWINT

Column: 41467_2023_37437_MOESM11_ESM.xlsx-Microglia_1_8-Unnamed_0
Caption: compared to all other cell states in the same cell type (Supplementary Datasets 7, **8**)  Supplementary Dataset 8
Genes (927): ABCA2 ABCA8 ABCC2 ABHD3 ABTB2 ACADSB ACBD6 ACER2 ACTR3C ACVR1C ADAM12 ADAM22 ADAMTSL3 ADARB2 ADCY5 ADCY7 ADD3 ADGRB3 ADGRL3 ADGRV1 ADI1 ADIPOR2 ADPRHL1 ADPRS ADSS2 AGAP1 AHCTF1 AHSA1 AK3 AK5 AK9 AKAP11 AKAP13 AKAP6 ALAS1 ALDH3A2 ALG1L2 AMER2 ANAPC10 ANAPC11 ANAPC16 ANK2 ANK3 ANKAR ANKDD1B ANKIB1 ANKRD12 ANKRD18A ANKRD42 ANKRD7 ANKS1B ANLN ANO4 AOAH AOPEP AP4B1 APBB2 APOLD1 APP ARAP2 ARFGEF3 ARHGAP21 ARHGAP5 ARHGAP6 ARPP21 ASAP2 ASB6 ASNS ASPA ATG4C ATL1 ATP10B ATP2C1 ATP6V1C1 ATP8A1 ATP9A ATPSCKMT AXL AZGP1 AZIN1 B3GAT1 BACE2 BAG3 BANP BAZ2A BBS9 BBX BCAR1 BCAS1 BLTP1 BMP2K BOK BTG3 C10orf90 C12orf43 C12orf76 C14orf132 C17orf67 C21orf91 C2orf69 C9orf153 CA2 CACNA2D1 CACNG7 CACYBP CADM2 CALM1 CALN1 CAPZB CARNS1 CARS1 CASKIN2 CASP1 CASP5 CASP7 CBR1 CCDC117 CCDC59 CCDC81 CCDC88A CCDC90B CCNT2 CCP110 CCT3 CCT4 CCT5 CD22 CDC25B CDC42BPA CDH13 CDH19 CDH2 CDH20 CDK17 CDK18 CDK19 CDK2AP2 CDKL1 CDKN1C CEBPD CEP97 CERCAM CERS6 CFAP161 CFAP70 CFL2 CGAS CHCHD4 CHDH CHMP5 CHODL CHORDC1 CHRNA5 CHST11 CHST3 CILK1 CKS2 CLCN4 CLDN12 CLDND1 CLEC7A CLIC2 CLIC4 CLIP2 CLIP4 CLMN CLNS1A CMTM4 CNDP1 CNKSR3 CNOT2 CNTN2 CNTNAP4 COA4 COBL COL16A1 COL4A5 COL7A1 COL9A2 COLGALT2 COMMD2 CORO2B CPEB1 CPOX CRB1 CREB5 CROCC CRTAC1 CRYAB CRYZ CSF1 CSF1R CSF2RA CSF3R CSGALNACT1 CSMD2 CSNK1G1 CTNNA2 CTNNA3 CTNND2 CTSB CTTN CTTNBP2NL CWF19L2 CXXC4 CYP2J2 CYP39A1 CYP7B1 DAAM2 DAPK2 DAZAP1 DCC DCDC1 DDIT3 DDX3Y DEDD2 DENND2A DIP2C DIXDC1 DLC1 DLG1 DLG2 DLL1 DNAH12 DNAJA1 DNAJA4 DNAJB1 DNAJB2 DNAJB6 DNAJC6 DNER DNM3 DNTTIP2 DOCK1 DOCK10 DOCK9 DPH3 DPP6 DPYSL2 DPYSL5 DSCAML1 DSEL DST DUSP2 EBF4 ECE1 ECHS1 EDIL3 EEIG1 EFCAB12 EFCAB13 EFCAB7 EFHD1 EFR3B EGR1 EIF2S2 EIF5 ELAPOR1 ELAVL3 ELAVL4 ELOVL5 ELOVL7 ENAH ENDOD1 ENGASE ENOX1 ENPP2 ENTPD1 ERBB3 ERBB4 ERBIN ERMN ETV6 EWSR1 EXOC5 EXOC6B EXOC8 FA2H FAM107B FAM124A FAM13C FAM171A1 FAM184A FAM222A FAN1 FANCL FAT4 FAXDC2 FBXL14 FBXL7 FBXO32 FEM1C FEZ1 FGD2 FGF1 FGFR1 FGFR2 FIGN FKBP4 FKBP5 FOLH1 FOXN3 FRMD5 FRYL FUT8 FUT9 FXR1 GALNT13 GAMT GATM GCFC2 GCNA GFPT2 GKAP1 GLS GMCL1 GNAI1 GNAO1 GNG2 GOLGA3 GOLGA7 GPBP1 GPC5 GPHRB GPM6B GPR180 GPR37 GPRASP3 GPRC5B GRB10 GRB2 GREB1L GREM1 GRID1 GRIK4 GRK4 GRM3 GTF3C3 GUCA1B HACD1 HAPLN2 HAVCR2 HECW2 HEMK1 HEPACAM HERC4 HEY2 HHIP HIBCH HIF1A HIKESHI HIP1 HIP1R HIPK1 HLA-DPB1 HMGB1 HMOX1 HNRNPA2B1 HNRNPU HP1BP3 HPRT1 HS3ST5 HSD11B1 HSD17B6 HSP90AA1 HSP90AB1 HSPA12A HSPA13 HSPA1B HSPA4 HSPA4L HSPA6 HSPA8 HSPA9 HSPB1 HSPD1 HSPE1-MOB4 HSPH1 HTATIP2 HUNK HUS1 IARS1 ICA1L IER5 IFI27L2 IFT88 IGFL4 IGSF11 IL10RA IL17D IL17RB IL18 IL1RAPL1 INF2 ING1 INPP1 IQCK IRAK1 IRF2BP2 ISCA1 ISG15 ITGA2 ITGB3BP ITGB8 ITPRID2 JAKMIP2 JAKMIP3 JAM3 KANK1 KANSL1L KATNAL2 KCNH8 KCNIP3 KCNJ10 KCNJ2 KCNK1 KCNK13 KCNQ3 KCTD3 KCTD6 KCTD8 KDM5A KIAA0586 KIAA1755 KIF1B KIF2A KIF5C KIF6 KIRREL3 KLF15 KLHL25 KLHL3 KLHL32 KLHL4 KTN1 LAMP2 LAT2 LAYN LCP1 LDLRAD4 LIFR LIMCH1 LMTK1 LONP1 LPGAT1 LRIF1 LRIG1 LRP1 LRP2 LRP4 LRRC1 LRRC63 LRRC7 LRRTM3 LSAMP LSS MACIR MAG MAGI2 MAGI3 MAIP1 MAL MAML3 MAN1A1 MANBA MAP2K5 MAP3K3 MAP4K5 MAP7 MAPT MARCHF1 MATN2 MATR3 MBNL2 MBOAT2 MBOAT7 MCU MDGA2 MECP2 MEGF10 MEIS2 MERTK METTL21A MFAP3L MFSD1 MGAT3 MIB1 MICAL3 MINPP1 MITD1 MLH1 MLKL MND1 MOB4 MOBP MOCS2 MOG MOK MORC4 MOXD1 MPDZ MRPL10 MRPL17 MRPL18 MRPL43 MRPS6 MRTFB MSN MSR1 MT-CO1 MT-CO3 MTA2 MTARC1 MTHFD2L MTMR2 MTMR7 MTREX MYLK3 MYO6 MYRF NAA16 NALCN NCAM1 NCAM2 NCF1 NCOA3 NCSTN NDFIP2 NDRG1 NDRG2 NECAB1 NECTIN1 NEDD4L NEO1 NFASC NFAT5 NFIB NFKB1 NHSL1 NKAIN1 NKAIN2 NKRF NKX6-2 NLGN1 NOC2L NOP10 NOP56 NOP58 NOS1 NOTCH1 NOVA1 NPAS3 NPTX2 NR2F6 NR3C1 NRXN3 NSUN6 NTM NUDC NUDT9 NUMB NWD1 NXPE3 OAS2 OFD1 OGT OLIG1 OPA1 OPALIN OSBP2 OSGIN1 OTUD7A OTUD7B OTULIN P4HA2 PAK5 PALM2AKAP2 PAPOLA PCBD1 PCDH10 PCDH17 PCDH9 PCNX2 PCSK6 PDE1C PDE4B PDE4DIP PDZD2 PEA15 PELI1 PEX5L PGAP1 PHACTR3 PHC2 PHF8 PHGDH PHLDB1 PHLPP1 PHTF1 PHYHIPL PI4K2B PIEZO2 PIGT PIK3R1 PIP4K2A PKD1 PKDCC PKP4 PLA2G4C PLAAT3 PLCL2 PLD5 PLD6 PLEKHB1 PLEKHH2 PLOD3 PLPPR1 PLRG1 PMAIP1 PMVK PNISR PNLDC1 POLB POLR2F POLR2K POU3F2 POU3F3 PPFIA2 PPID PPM1H PPM1K PPME1 PPP1CC PPP1R15A PPP1R16B PPP1R3F PPP1R9A PPP2CB PPP2R1B PPP2R2B PPP2R3A PREX1 PRIMA1 PRKACB PRKAG2 PRKD1 PRMT3 PRNP PRPF31 PRUNE2 PSAT1 PTGES3 PTN PTOV1 PTPN13 PTPRC PTPRD PTPRF PTPRK PTPRS PURB PURG PXK QDPR RAB11FIP4 RAB30 RAB39A RAB39B RAB3IP RAB40B RAD9B RAI14 RALGDS RANBP3 RANGAP1 RAPGEF3 RAPGEF5 RASGRF2 RCAN2 RCSD1 RELN RETREG1 RFC4 RFTN2 RGCC RGN RGS1 RHBDD1 RHBDD3 RHBDF2 RIF1 RILPL1 RIMOC1 RIPK2 RIPPLY2 RLIG1 RMND5A RNF144A RNF169 RNF220 RNF6 ROBO1 ROR1 RRAGB RSBN1L RTN4 RUNX1 RUVBL2 RYBP SAMD9 SAT1 SCARB2 SCD5 SCRIB SELENOW SEM1 SEMA3C SEMA4B SEMA6A SEPTIN7 SERHL2 SERPINH1 SESN3 SEZ6L SFR1 SGCD SGIP1 SH3D19 SH3GL3 SH3TC2 SHANK3 SHC4 SHMT2 SHROOM1 SHROOM4 SIK3 SIRT2 SIRT6 SKIC8 SLA SLAIN1 SLBP SLC10A1 SLC12A2 SLC1A3 SLC24A2 SLC25A27 SLC25A53 SLC2A12 SLC31A2 SLC38A1 SLC44A1 SLC45A3 SLC4A2 SLC5A11 SLC6A15 SLC6A8 SLC7A11 SLCO1A2 SLCO2B1 SLCO3A1 SLIRP SMAD1 SMARCA1 SMC5 SMIM29 SNAP23 SNRPD2 SNRPF SNX3 SNX33 SOBP SOD1 SORBS1 SOS1 SOX10 SOX2 SPART SPECC1 SPESP1 SPHK2 SPOCK1 SPOCK3 SPR SPTBN1 SQOR SQSTM1 SRCIN1 SRP19 SRPK2 SS18L2 SSH2 ST13 ST18 ST6GAL1 STAG1 STAMBP STIP1 STK39 STOML2 STXBP6 SUN2 SUPT7L SUSD6 SVEP1 SVIP SYNJ2 SYT9 TAB1 TACC1 TAFA4 TAFA5 TAOK3 TARS1 TARS3 TBC1D12 TBC1D16 TBCE TBXAS1 TCEA2 TCP1 TCP11L2 TCTN1 TDRD6 TECPR2 TECR TF TGFA TGM1 THAP3 THAP9 TJP1 TLE4 TMCC2 TMEFF2 TMEM108 TMEM131 TMEM132C TMEM144 TMEM151A TMEM176A TMEM235 TMEM243 TMEM64 TMEM79 TMTC2 TMTC3 TNFRSF1B TNKS TNRC6C TNS2 TNXB TPPP TRAF3 TRAF6 TRAM2 TRERF1 TRIM2 TRIM23 TRIM26 TRIM9 TRMT11 TRPC5 TRPM6 TRUB1 TSEN15 TSHZ1 TSPAN5 TSPYL4 TTBK1 TTLL7 TUBE1 TYRO3 U2SURP UBAP1L UBB UBE2B UBE2D3 UBE2L6 UBR2 UGT8 UNC5C UPP2 USP20 USP31 USP45 USP47 USP53 USP54 UTP23 WDR19 WHRN XPO1 YARS1 ZBED5 ZBTB11 ZC3H12A ZC3HAV1 ZCCHC24 ZDHHC11B ZDHHC15 ZDHHC20 ZFAND2A ZFHX4 ZFP2 ZFP36L2 ZHX2 ZIC1 ZNF135 ZNF24 ZNF345 ZNF365 ZNF382 ZNF397 ZNF462 ZNF473 ZNF483 ZNF514 ZNF521 ZNF536 ZNF638 ZNF680 ZNF704 ZNF706 ZNF83 ZNF98 ZSCAN31

Column: 41467_2023_37437_MOESM11_ESM.xlsx-Microglia_2_3-Unnamed_0
Caption: compared to all other cell states in the same cell type (Supplementary Datasets 7, **8**)  Supplementary Dataset 8
Genes (985): A2M AATF ABCB10 ABCC4 ABI2 ABL2 ABR ACER3 ACSL1 ACVR1B ACVR2B ADAM9 ADD3 ADGRB3 ADGRE1 ADGRE2 ADRB2 AEBP2 AGFG1 AGO4 AKT3 ALG13 ALOX15B ALOX5 AMPD2 ANGPTL1 ANKAR ANKDD1A ANKH ANKRD22 ANKRD23 ANKRD44 ANKS1A APOL6 APP APPL2 ARFGAP3 ARFIP1 ARHGAP12 ARHGAP15 ARHGAP21 ARHGAP22 ARHGAP26 ARHGAP31 ARHGAP32 ARHGAP5 ARID1B ARIH1 ARL15 ARL8B ARMC7 ASAH1 ASTN2 ASXL1 ATF3 ATF5 ATF6 ATF7IP ATG3 ATG4C ATM ATOSA ATP10D ATP11A ATP11C ATP13A3 ATP2B4 ATP2C1 ATRX AUH AXL B3GNT5 B4GALT1 B4GALT5 BABAM2 BACH1 BASP1 BATF BAZ1A BAZ2B BBS9 BCL2L11 BCL3 BCL6 BCO2 BET1 BET1L BICRAL BID BIN1 BLNK BLTP1 BNC2 BPTF BRD10 BTBD19 BTG2 BZW2 C12orf42 C12orf75 C15orf40 C18orf54 C1D C1GALT1 C1QC C2CD2 C3 CACNA1A CACNA1D CACNB4 CALR CAMKK1 CANX CAPRIN1 CAPS2 CAPZA2 CARD11 CARM1 CASP4 CASP5 CBL CBX7 CCDC112 CCDC186 CCDC7 CCM2 CCND3 CCNG2 CCNH CCNL1 CCR1 CCSAP CCSER2 CCZ1B CD14 CD163 CD300A CD40 CD58 CD83 CD86 CDC73 CDCP1 CDH2 CDK13 CDK2 CDKN1A CEBPB CELF2 CEMIP2 CEP85 CEP97 CEPT1 CH25H CHI3L1 CHPT1 CHST11 CHSY1 CLASP2 CLCN5 CLEC2D CLIC4 CMTM4 CMTM6 CNEP1R1 CNNM2 CNOT6L COL15A1 COLGALT1 COPA CPEB4 CPED1 CPNE5 CREBL2 CREBRF CREM CSF2RB CSGALNACT1 CSNK1G3 CTBP2 CTBS CTDSP1 CTNNA1 CTNNA2 CTNS CTSB CTSC CUL1 CXCL12 CYB5R4 CYRIB CYSLTR1 CYTH4 DAAM1 DCAF13 DCAF17 DCTN4 DDX10 DDX17 DDX21 DDX31 DDX5 DDX50 DENND11 DENND1A DENND2D DENND3 DENND4C DEPTOR DGKE DGLUCY DHRS13 DHRS4L2 DHX15 DHX37 DICER1 DIP2C DNASE1 DNMT3A DOCK10 DOCK4 DOCK8 DOK3 DPEP2 DPYD DST DTNBP1 DUSP16 DUSP5 E2F3 EBI3 EDEM2 EEF1B2 EEFSEC EEIG2 EEPD1 EFTUD2 EHBP1 EHBP1L1 EHD1 EIF2A EIF2S2 EIF3A EIF3E EIF4B EIF5B ELL ELMO1 ELOC ELOVL5 EML1 EML4 ENO1 ENPP3 EPB41L3 EPB41L5 EPC1 ERC2 ERICH1 ERMAP ETV6 EXOC6 EXOC6B EXT1 EZH2 EZR FAH FAM114A1 FAM117B FAM135A FAM13A FAM149A FAM168A FAM185A FAM20A FAM241A FAR2 FARP1 FARSB FBXL20 FBXL5 FBXO32 FBXW11 FCAR FCGBP FCGR1A FCGR3A FER FERMT3 FES FEZ2 FGD4 FHOD1 FKBP15 FLI1 FLOT1 FLOT2 FLT1 FLVCR2 FMNL3 FNIP2 FOSL2 FOXN3 FOXO3 FOXP2 FPR1 FRMD4A FUT9 GAB1 GAB2 GADD45B GALM GALNT13 GANC GAREM1 GAS6 GCA GCH1 GCLC GK GK3 GKAP1 GLIPR1 GLIPR2 GLUL GNB1 GNB4 GNPTAB GOLGA4 GOLPH3 GPR155 GPR84 GRAMD1A GRAMD4 GRB2 GRID2 GRIK1 GSK3B GSN GTF2F2 GUCY1B1 GUK1 GYPC H2AC6 H4C8 HACD4 HAMP HAT1 HBP1 HCK HDAC4 HDAC9 HEATR1 HEATR3 HECA HELZ2 HIBADH HIP1 HIPK2 HIPK3 HIVEP1 HIVEP2 HIVEP3 HM13 HMOX1 HNMT HNRNPL HP1BP3 HPRT1 HPS5 HRH2 HS2ST1 HS3ST4 HS6ST1 HSP90B1 HSPA6 ICAM1 ID2 IDH3G IER2 IER3 IFITM3 IFNAR1 IFNGR1 IFNGR2 IFTAP IGSF21 IKZF1 IKZF2 IL13RA1 IL16 IL17RA IL18 IL1A IL1B IL1RAP IL21R IL4I1 IL4R ILK ING4 INPP5D INPP5E INSR IPCEF1 IRAK2 ITGA9 ITGAV ITPR1 JAK1 JAK3 JDP2 JMY KAT2B KAT6A KBTBD12 KCND2 KCND3 KCNJ5 KCNMB4 KCNQ3 KDM2A KDM2B KDM5A KDM6B KHDRBS3 KIAA0513 KIF26B KIFC3 KLF6 KLHDC2 KLHDC4 KLHL2 KLHL24 KPNB1 KSR1 LAP3 LARGE1 LARP4B LASP1 LCP2 LDHA LEPR LILRB1 LIMK2 LINC02210-CRHR1 LITAF LMNB1 LONRF1 LPAR5 LPCAT2 LPIN2 LRBA LRMDA LRRFIP2 LRRK2 LTBR LUC7L3 LYN LYST MACROD2 MAF MAFB MAFF MAML3 MANBA MANF MAP2K6 MAP3K8 MAP4K4 MAP4K5 MAPK10 MARCHF1 MARCHF2 MAST3 MAT2A MB21D2 MBNL1 MCOLN1 MCOLN2 MEAF6 MED12L MEF2A MEF2C METTL25B METTL9 MFF MGAT4A MGAT5 MIA2 MICU1 MICU3 MIDN MIS18BP1 MITF MKNK1 MLKL MLLT1 MMUT MPHOSPH8 MRRF MSANTD4 MSH4 MTHFD2 MTURN MX1 MXD4 MYCBP2 MYDGF MYH9 MYO10 MYO1G NAA15 NAA50 NAIP NAMPT NASP NAT10 NAV3 NBDY NBEA NCAM1 NCAPD2 NCK2 NCKAP5 NCOA2 NCOA3 NECTIN2 NEK10 NEK6 NEK7 NEURL2 NFATC2 NFE2L2 NFIB NFKB1 NFKB2 NFKBID NFKBIZ NFX1 NHSL1 NIBAN1 NIPBL NKAIN3 NKIRAS1 NLRC4 NMI NOCT NOL10 NOLC1 NOP16 NPEPL1 NR1D2 NR2C2 NR3C2 NRIP1 NSMAF NUCB1 NUDT6 NUMB NUP153 OGFR OGFRL1 OLR1 OSBPL3 OSCAR OTULINL P2RY12 P3H2 PABPC1 PACS2 PACSIN2 PAG1 PAN2 PANK1 PAPOLG PAPSS2 PARP9 PATL2 PBX1 PCLO PCMTD2 PCNX1 PCSK2 PDCD4 PDE1A PDE3B PDE4B PDE7A PDGFA PDGFC PDIA3 PDIA6 PDK4 PDPN PDSS1 PECR PELI2 PFDN4 PFKFB3 PGK1 PGM5 PGS1 PHB2 PHC2 PHF20 PHF3 PHKB PHLPP1 PHYKPL PIGH PIK3AP1 PILRA PIM1 PIM3 PIP5K1A PISD PITPNA PITPNB PITPNM2 PKN2 PLAUR PLCL1 PLEK PLEKHA1 PLEKHA5 PLEKHB2 PLEKHG1 PLEKHG2 PLK3 PLSCR1 PLTP PLVAP PLXDC2 PNISR PNKD POC5 POLK POLR1A POU2F2 PPA1 PPARD PPIF PPM1A PPM1G PPP1CB PPP1R3B PPP3CA PPP6R3 PRELID1 PRKCA PROS1 PRRG4 PSMA1 PSMA5 PSTPIP2 PTCD2 PTGR1 PTK2 PTPN1 PTPN2 PTPN7 PTPRC PTPRE PTPRJ PXN RAB1A RAB27A RAB31 RAB5A RABEP2 RABGGTB RAD23A RALBP1 RALGPS2 RANBP9 RAPGEF2 RAPGEF6 RASA1 RASA2 RASAL2 RASGEF1C RASGRP4 RASSF3 RASSF4 RASSF5 RB1 RBKS RBL2 RBM47 RBMS1 RCBTB2 RCN3 RCSD1 RELB REPS2 RERE RFX2 RFX3 RGS12 RGS16 RHBDF2 RICTOR RIMS1 RIN2 RNF125 RNF130 RNF144B RNF149 RNF185 RNF213 RNF24 ROCK1 ROR2 RPL10A RPL22L1 RPLP2 RPN2 RPP38 RPS18 RPS21 RPS25 RPS6KA5 RRBP1 RUNX1 RUNX2 S100A8 S100A9 SAFB SAMSN1 SARAF SAT1 SBNO2 SCAMP1 SCML1 SEC16A SECISBP2 SECTM1 SEH1L SELL SELPLG SEMA6B SEMA6D SENP6 SERPINA1 SERPINB1 SERPINB9 SESN1 SESN3 SETBP1 SFMBT2 SGCD SH2B2 SH2D4B SH3GL1 SH3PXD2B SH3RF1 SH3RF3 SHISA5 SHMT1 SHOC1 SHTN1 SIGLEC9 SIN3A SIPA1L1 SIPA1L2 SKP2 SLC11A2 SLC12A9 SLC16A3 SLC18B1 SLC1A3 SLC1A4 SLC20A1 SLC22A23 SLC25A19 SLC25A24 SLC25A37 SLC2A3 SLC2A5 SLC30A7 SLC31A1 SLC35E3 SLC3A2 SLC40A1 SLC44A1 SLC49A4 SLC4A7 SLC66A3 SLC7A1 SLC7A5 SLIT2 SMAD2 SMAD6 SMAP2 SNAI3 SNX13 SNX30 SNX8 SOCS1 SOCS3 SOCS7 SORL1 SOX4 SP110 SPATA6 SPECC1 SPHK1 SPON1 SPP1 SPPL2A SPPL3 SPRED1 SREBF1 SRGAP2B SRGAP3 SRSF2 SSBP2 SSBP4 SSH1 SSR2 ST3GAL6 STAG2 STARD8 STAT3 STAT5B STING1 STK17A STK3 STOM STPG2 STX12 STX7 SUSD1 SUSD3 SUSD6 SVIL SYN3 SYNE1 SYNGR2 TAB1 TADA2A TAF1D TANC1 TARS1 TASL TASOR TBC1D1 TBC1D22A TBC1D2B TBC1D4 TBC1D5 TBC1D7 TBC1D8 TCERG1 TCF4 TCP11L2 TENM4 TENT4B TFDP2 TFRC TGFBR1 THBD TIAM2 TICAM1 TIFA TLR2 TM6SF1 TM9SF4 TMEM131L TMEM14C TMEM156 TMEM163 TMEM165 TMEM169 TMEM176A TMEM176B TMEM182 TMEM183A TMEM245 TMEM65 TMT1A TMX3 TNFAIP3 TNFRSF10D TNRC6B TNS3 TOMM40 TOR3A TPM3 TRAF3 TRERF1 TRIM23 TRIM25 TRNT1 TRPC1 TRPS1 TSC22D1 TSC22D3 TSNARE1 TSPAN5 TTC12 TTC21B TTC7A TTC8 TUT4 TXNIP TYMP U2AF1 UBAP1 UBE2M UBN2 UBXN2B UGCG UNC93B1 URB1 USB1 USP24 USP32 USP53 USP6NL UST UTP18 UTP4 UTY UVRAG VAMP4 VAPA VASP VAV1 VKORC1L1 VMP1 VPS50 VPS54 VPS8 VPS9D1 VRK2 WARS1 WASHC4 WDFY3 WDFY4 WDR3 WLS WNK1 WNT2B XBP1 XPR1 XRCC5 XRN2 YAF2 YARS1 YBX3 YPEL1 YPEL2 YPEL3 YWHAG ZBTB16 ZBTB20 ZBTB4 ZC3H6 ZC3HAV1 ZDBF2 ZDHHC9 ZEB1 ZEB2 ZER1 ZFAND3 ZFHX3 ZFP2 ZFP36 ZFP36L1 ZFP36L2 ZMYM1 ZMYND8 ZNF148 ZNF155 ZNF25 ZNF318 ZNF606 ZNF652 ZNF706 ZNF846 ZNFX1 ZNRF1 ZNRF2
